Paper: PMC11410768
Gene lists read by software from the paper's tables and supplementary files (Rummagene). Names were converted to human gene symbols, whatever the organism studied; row order is not kept.

Column: fnins-18-1463038.nxml-Table_1-Channel
Genes (9): KCNK10 KCNK2 KCNK4 KRT76 PKD1 PKD2 TRPA1 TRPM2 TYRP1
